Paper: PMC11946621
Source: Rummagene, which extracts columns of genes from supplementary tables. Genes are given as human symbols even where the study used another organism, and not in the table's order.

Column: toxins-17-00141.nxml-Table_1-Gene_Complex_Involved
Genes (5): AKAP1 MSX1 IRS1 ITK HECW1
